Gene lists read by software from the paper's tables and supplementary files (Rummagene). Names were converted to human gene symbols, whatever the organism studied; row order is not kept.

Genes (1536): HEY1 ZNF225 ZNF761 ZBED6 STAT4 NFXL1 MEF2A HOMEZ PRDM5 DMBX1 POU4F1 ZNF496 ZNF718 ZNF420 ZNF711 HOXD13 MEF2C LMO2 TET1 PATZ1 ZNF518B MYT1L ZNF140 ZNF33B BBX COP1 GZF1 MYCL ZNF260 PHOX2A NFRKB NR5A2 ZNF837 NRIP1 NELFB ZNF24 TEAD3 TFPT E2F3 ZNF462 CREB3 OLIG1 SERTAD1 PURB KLF10 IKZF3 ZNF213 ZNF696 CBFA2T3 IKZF5 ZNF268 SKIL EVX2 SP140L FOXJ2 ZNF765 POU2F1 CTNNB1 TRRAP MEOX1 ZNF681 ZBTB6 RORA ZNF154 WIZ ID3 ZNF775 SIRT1 HES7 ZNF628 KLF3 HTATIP2 SP8 NKX6-2 IKZF1 MYC NFKBIB RARB ZNF160 ZBTB11 ELF4 NCOR1 PRDM2 TLX1 GMEB1 NR4A2 BATF TRIM16 MZF1 ZNF845 NR6A1 HOXC12 ZKSCAN3 CXXC1 GTF2B DEK IKZF2 REL E2F4 HOXD8 ZNF559 ZNF490 ZNF687 ZNF776 ZSCAN20 SALL3 TFDP1 ZFP69 TP73 ZNF430 RREB1 ZNF614 ZNF287 ZNF337 VAX2 TBX20 ZNF18 HNF4A ZFP28 HOXD9 POU4F3 ZNF23 SOX17 GATAD2A ZNF277 HIRA NKX2-5 HES2 MSC ZNF549 DR1 ZNF774 ZNF710 ZNF513 ZNF654 NFE2L3 ZNF573 PBX4 DMRT2 SOX12 TCF7 DLX2 E2F1 NFATC1 ZNF345 TFAP2B SP6 PRDM15 HAX1 GTF3A ONECUT1 KDM4C ZNF675 ZIC5 ERG ZNF230 ZNF335 ZFP91 EPAS1 ZNF180 MYCN SOX1 SP7 ZIC3 ZNF382 GSX1 ZNF19 ZNF333 ARX RELB ZBTB45 SP110 KLF8 ZNF280D ZKSCAN8 ZNF250 NRL EVX1 SP4 RBPJL HMGB2 MECOM ZNF627 BRF2 ZNF605 MYRF ZNF836 THAP2 NFIC ZNF879 ZEB2 ZNF227 ZFP82 ARID1B FEZF1 TWIST2 HLTF ZNF449 HOXB6 ZSCAN32 CREB3L1 BTAF1 SOX2 ZNF467 ZNF284 ZNF778 NR0B2 ZNF682 DLX6 SETDB1 AHR HIVEP1 ZNF574 MTA1 TCF3 TEAD1 FOXA3 ZNF286A ZNF860 RARG OLIG2 PBX1 SCRT1 STAT1 CEBPB ZNF516 RORB ZNF25 ZFP42 ZNF808 FOXN4 NHLH2 ZNF585A ZFP92 MAFA ZBTB46 VAX1 ZNF736 HSF2 CBX8 CEBPA ZNF197 IRF1 BACH1 ZNF22 NPAS3 ZNF787 ZNF320 KLF5 TFCP2 XPC MED23 ZNF649 ZNF749 POLR1H NR2E3 FOXD1 ZSCAN16 ZBTB7A ZNF641 GRHL1 DACH1 ZNF610 MEIS1 ZNF581 TFAP2C ZNF282 HIPK2 ZNF717 ZNF586 SMAD9 ZNF100 OSR2 ELK3 ZNF570 ZFPM1 ZNF354A RAX2 NKX6-1 TP53 ISL2 ZBTB14 ZFP3 KAT6A ZNF594 EN2 ZNF580 BMAL1 HOXA11 PIAS3 GFI1 ZNF275 ZNF133 EBF4 TRAF6 PCGF2 NKX2-1 FIZ1 ZNF319 ATRX RARA KLF12 ARID2 ZNF266 ARNT2 SOX6 SIX2 POU3F2 TBX4 HOPX ZNF292 AEBP2 SUZ12 DEAF1 POU6F2 ZNF93 ZFP62 CREBL2 MEF2D ZNF740 CDX2 ZNF841 SLC2A4RG ZSCAN9 HOXC11 ZNF32 SFPQ ZHX2 RB1 ZNF257 TBPL1 FUS SCRT2 ZNF138 HIF1A ZNF77 PPARA RBBP7 ZNF791 EP300 PTF1A GTF2I SUPT3H MAF DMRTA1 ZNF558 MDM2 ZNF239 STAT5B ZNF341 LHX3 PTMA ZNF91 PAX6 HES1 RHOXF1 ZNF668 ZNF526 HES6 NFYB SP5 ZNF75D ZNF256 NR1H2 ZBTB42 HMGA2 ZIC2 ZNF664 ZNF487 NFX1 ZNF184 FOXO6 SPIB ZNF254 ZNF76 ZNF568 ZNF347 ZNF446 IRF6 CREB3L4 RBL1 ZNF33A ZNF524 ZNF14 CEBPG ZBTB2 ZNF658 PIAS2 TCF23 BHLHA15 HDAC3 FOXK1 ZHX1 PITX2 PROX1 ZNF665 CIITA SNAI3 HESX1 ZBTB4 E2F6 ZNF708 SRSF1 NR2E1 HDAC1 ZNF525 EBF1 EAF1 EZH2 HOXA7 ZNF544 ZNF117 HES4 ZNF3 ZNF440 THAP1 MYB ZNF813 ZXDA SALL1 ALX1 ZNF175 ZNF599 ZNF251 BARX1 HOXA9 ZNF324 ZFP30 ZBTB32 FOXC1 ZBTB5 VSX1 ZNF529 GATA6 ATF4 TBX1 SOX7 OVOL2 ZBTB43 ZNF582 TCF7L1 ATF6 WWTR1 SIM1 ZNF280B ZNF425 NR3C2 ZNF700 POU1F1 PIN1 ZNF519 IRF3 ZNF276 HOXB8 HMX3 CREB5 NEUROG3 BCL6 TFDP2 SOX13 ZNF721 ELF1 ZNF789 ZNF398 TCF21 RELA ZNF829 ZFAT GCM2 RUNX1 COPS5 TFAP4 ZNF146 GRHL3 MTF1 ZNF226 EMX1 POU3F1 PER1 HNF1B KLF16 JDP2 FOXO4 ZNF200 FOXH1 ZNF511 IRF9 ZNF546 MAX ZNF189 GLI4 ZNF814 CSRNP1 MEF2B NFATC3 RUNX2 DMRTB1 DUXA FOXA2 SRY RXRA FOXJ3 KLF4 HMG20B ZNF317 THAP9 HR FOXJ1 ZNF34 POU4F2 ZNF615 ETV1 ZNF512B ZNF567 ZNF350 ZSCAN26 ZNF626 ZNF530 FOXF2 NFKB2 ZEB1 HOXD10 SMAD7 ZNF429 MYBL2 PRDM14 ZNF431 PAX7 ZNF334 HOXD3 ZNF532 RFX2 HSF1 TRIM28 FOXD3 PIAS4 ZNF107 OTX2 ZNF578 IRX2 ZNF771 ZNF629 YBX3 PROP1 ZNF37A HCFC1 ZNF318 ZNF426 PPARD FOXL1 SNAI2 TRIB3 TP53BP1 RB1CC1 TFAP2A LMO3 ZNF701 HDAC7 APEX1 MITF ZNF501 TBX6 XBP1 FOSB ZBTB12 ZNF470 ETS1 HHEX NFIX KLF2 TAF1 RNF14 ESX1 HOXD11 ZNF414 PKNOX1 IRX6 ZNF579 CRTC1 GLIS2 HEY2 ZNF726 NKX2-3 KDM4B RXRB RLF IRF5 ETV6 MLXIP FIGLA ZNF800 ZXDC GLIS1 SOX18 ZNF646 MNX1 AHRR GLIS3 SHOX ZSCAN21 ZSCAN30 NEUROG1 TERF1 CREB3L2 ZIC4 CREB1 ZNF296 ZNF217 ZNF263 BACH2 PEG3 ZNF74 ZNF329 APBB1 OTX1 ZNF785 NR1D1 TBX5 HINFP NFE2 ZNF616 SOX11 HDAC5 PDX1 TLE3 GLYR1 ZNF555 GFI1B ZNF671 ZNF768 ZFP37 SND1 TEAD4 MRTFA EHMT2 ELK1 ZNF101 ZNF491 RFX4 TAF4 SUGP1 ZHX3 EGR4 ZBTB8B MXD1 THAP11 ZNF780B ZNF461 TBX15 SMAD1 ZNF514 BNC2 KLF1 PAX3 DMTF1 CXXC4 NR2C2 MYOD1 LMX1B HOXA2 YBX2 TBR1 HIVEP2 SIX4 DLX4 HOXB7 ZBTB22 NR1I2 CITED2 FOXN1 XRCC5 TBX19 GATA5 SHOX2 ERCC2 ID1 ZNF92 VDR SMAD4 UHRF1 MKX GATA1 ONECUT2 ZNF274 NUPR1 ZNF419 ZGLP1 ZNF584 MXI1 PAX9 CUX2 ZBTB17 ZNF28 ARNT ZNF124 SOX8 TLE5 NFYC BTG2 TOP2B ZNF714 SP1 CRX ZNF691 ZNF620 ZNF835 PRDM10 RUNX3 ZBTB33 ZNF517 TCF19 ARID1A ZNF383 ZMYND11 ZNF493 ZNF684 ZKSCAN1 ZNF512 NME2 ZBED5 ZNF233 LHX1 GSX2 HOXC4 ZNF799 ZNF408 TNFAIP3 ZNF84 ZNF221 MLX ZBED3 ZNF143 ZNF444 ZNF697 FOXD2 ZFP14 SIX5 BRCA1 ZNF224 PRRX1 PLAGL1 SMARCB1 GATAD2B ZNF331 ZNF396 GBX2 NEUROG2 FOSL1 JUNB ZNF551 NR0B1 NR4A3 ZSCAN31 ZNF527 ZNF750 ZNF552 NFKB1 ZNF41 ILF3 ZKSCAN4 BHLHE40 URI1 ZNF362 IRF4 ZNF621 CRABP2 YEATS4 ZNF384 FOXQ1 MED1 ZNF423 GATA2 ZNF891 TAL1 KLF13 ZNF354C DLX3 TSC22D3 ZNF48 NR2C1 ZNF229 HDX ZBTB44 ZNF121 DDB2 THAP10 ZBTB48 PHOX2B CTCF NRF1 ZFX MAFB FOXO1 HMGN3 HOXB5 NCOA1 FOXP1 FEZF2 TGIF2 ZNF624 BARHL1 MEIS3 ZNF438 ZNF576 ZNF597 KLF9 SIX1 THAP3 TGIF1 MYF6 IRF7 ESRRA TEF BMI1 IRF2 ZFP2 ZNF536 ZNF540 ATOH8 OSR1 STAT2 ZNF502 GABPA ZNF273 FOXC2 GATA3 BARD1 ZNF75A NFIL3 ZNF142 ZNF235 ZNF737 ZNF366 BATF3 ELK4 MYT1 YY2 PKNOX2 IKZF4 POU2AF1 CENPB NR2F2 ZFP1 HSF5 PARP1 ZNF43 EOMES HOXD12 ZNF57 ZNF669 BCL11B FOXF1 ING1 TTF2 YBX1 ZNF174 ISX PAX5 ZBTB40 ZNF541 STAT5A TWIST1 TCFL5 FOXL2 ZNF692 ZBTB49 E4F1 HOXC9 ZNF618 ZNF391 GLI2 ZSCAN25 TBX2 ENO1 SREBF2 SMAD5 NAB2 ZFPM2 ZNF619 PROX2 GCM1 CBX7 ZNF660 NKX2-8 ZNF575 EBF3 ELF2 MXD3 IRX1 LMO4 NKX3-2 GSC2 SOX30 ZBED4 THRB LMX1A GATA4 NKX3-1 ZNF676 PRDM6 MBD1 OVOL1 RFX5 LIMD1 RAX ZNF764 VHL PPARGC1A ZNF613 NR1D2 SP100 ZNF587 ZNF805 IFI16 NEUROD2 ZNF562 NOTCH3 ZNF81 NELFCD ZSCAN22 FOXN3 CHD4 STAT3 EGR1 NKX2-2 MYNN EBF2 FOXS1 SP3 ZNF786 CREBZF NFIA MESP1 ZNF182 ZNF30 ARID3B ZNF483 ZNF443 SCX FOXP2 ZNF670 NPAS1 ZNF823 TSHZ2 ETV4 LHX6 ZKSCAN2 ZNF583 ZNF410 ZNF311 PITX1 ETS2 NCOA3 ZNF281 PURG ZNF44 ZBTB37 TCF4 CTCFL EHF HMG20A ATF2 IKBKB ZNF141 RBL2 OLIG3 ZNF83 RFX1 ASCL2 HOXA10 NR2F6 UNCX NR4A1 HOXB4 HOXC10 ZNF232 ZKSCAN7 RFX3 SRCAP POU5F1 SSB ZSCAN12 IRX4 THAP5 ZFP64 AATF ZNF699 MAFG PLAG1 SOX15 ZNF417 MEIS2 ZNF155 ZNF45 SIX3 POU6F1 ZBTB26 ARID3A ZSCAN2 ZBTB7C SREBF1 CEBPZ NR5A1 ATF6B SOX9 ZNF883 HMBOX1 DBP ZBTB16 SOX10 ZBTB34 MLXIPL ZNF678 ZNF667 ZNF10 ZNF480 FEV CEBPE ZNF510 SMARCA4 ZNF521 ELF5 E2F7 PBX2 FOXE1 ZIC1 MTA2 CIC ID2 THAP6 ILF2 PAX2 NFIB PTTG1 ZSCAN29 SF1 ZNF772 ZNF70 LDB1 PER2 ZKSCAN5 ZBTB38 KHDRBS1 HNF4G ZNF792 POLR1A NR2F1 HEYL BMAL2 ING4 SMURF2 ZNF563 POU3F3 BSX LHX4 ZNF302 EN1 ZIM3 CEBPD ZNF208 RFX8 ZNF506 TSG101 ZBTB21 NHLH1 HDAC11 HOXB1 ONECUT3 SOX21 HOXA5 MLLT10 ZNF248 ZNF652 ZZZ3 ZNF784 MAFK BNC1 GSC DNMT3A ZNF827 SIRT2 ZNF222 SPZ1 ECD RAD51 ZNF773 ST18 ANKRD1 MYBL1 ZNF418 ADNP ZNF460 CUX1 PRDM4 ZNF264 UBP1 ZNF548 NOBOX ZNF205 POU5F1B SIX6 HMX2 ZSCAN4 PRDM1 ZNF181 ESRRB ZNF212 SKI ZNF445 MYOCD E2F2 PRDM8 ZFP36L1 BHLHE22 ZNF300 ZNF585B ZNF677 CREG1 INSM1 NCOA6 ZNF17 NFAT5 ZNF596 MAML1 THAP7 ZNF484 FOXG1 IRX3 ZNF611 ZNF777 ZNF112 KAT2B VEZF1 KMT2B MYOG CTBP1 KCNIP3 MSX2 GMEB2 ZNF674 DMRTC2 NEUROD6 GLI1 SP140 ZNF343 ZNF26 BCL11A ZNF572 ZNF439 HOXA4 ASCL1 ZNF132 SIN3A PIAS1 USF2 HLX CLOCK ZNF607 THAP8 PPARG ZNF304 ZFP69B ZSCAN1 CSRNP3 ID4 SRF LBX2 PHB2 ATOH1 SPEN TFEB HMX1 SPI1 ATF3 FOXI1 ZNF672 ALX3 SMARCA1 RXRG MNT FOXM1 IRF8 HOXC13 GLI3 ZNF397 MBD3 CSRNP2 ZFP41 MEN1 HBP1 LHX2 ZNF543 HSF4 DUX4 ZNF528 ARID5B TBX21 ADNP2 ZBTB25 THRA IRX5 E2F8 CBX2 WWP1 SPDEF ZNF214 ZNF253 HEXIM1 ZNF763 ETV7 NPM1 SOX5 ZFHX4 MBD2 ZNF606 CHD8 ZNF592 ZGPAT ZNF485 SOHLH1 ZNF600 MXD4 TCF15 ZNF770 ZNF497 ZNF655 CDC5L FOSL2 ZNF441 ZNF354B BATF2 HNF1A ESR1 ZBED1 YY1 SATB2 HOXC8 FOXN2 RBPJ ZNF853 LEF1 ZFY BHLHE23 POU2F3 ZBTB41 ZNF507 BCL6B E2F5 ZNF566 ZNF223 ZC3H8 EGR3 AIP ZNF280C RBAK ZNF844 ZNF416 TFE3 DNMT1 EWSR1 ZNF557 HOXB3 MECP2 ING2 ERF NFE2L2 NOTO HOXA13 ZNF134 HLF ZNF236 ZNF285 TERF2 PGR ZNF16 WT1 MAFF SOX4 ZBED2 ZNF324B FOXO3 LHX8 HIF3A ZBTB20 ZNF433 DLX1 CREM ZNF358 PAX8 ZNF207 ZNF2 ZFHX3 CDCA7L ZNF195 BHLHE41 ESR2 POU2F2 HIVEP3 ZNF202 NEUROD1 ZNF683 TSC22D1 ZNF90 ZNF571 NR3C1 FOXB1 NR1I3 RBMX TOB1 ZNF432 DDIT3 PA2G4 VSX2 ZNF547 HDAC2 THAP4 ZNF85 ZNF219 ZNF550 ARID5A ZNF7 BCL3 ZNF623 JUND REST PBX3 NPAS4 KLF6 PURA ZNF283 ZNF689 ZNF442 LHX9 HDAC4 RFX7 MLLT3 PRRX2 NF1 SALL2 NFATC2 KDM5B HOXA6 PAX4 ZNF469 BRD7 ZNF454 ZBTB18 ZNF215 HOXB2 EGR2 KLF7 ALX4 BTF3 ZNF556 SNAI1 ZNF148 ZNF267 ZBTB47 ZNF639 TFAP2E ATF5 ZNF8 NANOG ZNF707 SIM2 HOXA3 BPTF ZNF451 TSHZ1 BARX2 NPAS2 PML MEOX2 ZNF846 ZXDB VENTX HDAC10 ZNF165 HDAC9 PAWR FHL2 FOXP3 ZFP36 ZNF500 HOXC6 TFDP3 FOXK2 ZFHX2 NCOR2 BARHL2 USF1 KLF14 EAPP HAND2 ZNF793 ZNF561 ZSCAN5A TRERF1 ATF1 MSX1 NFKBIA TFCP2L1 ZNF713 ZNF816 FOS MAZ SP2 SPIC ELL ZNF780A TSHZ3 ZNF589 ZNF644 HIC1 ZNF518A SATB1 AR NR1H4 KDM2A KMT2A ABL1 ZNF766 EMX2 ZIK1 ZNF595 ZBTB35 LIN54 ZNF415 PCBD1 MBD4 ZNF316 MTA3 ZNF71 GBX1 ZNF35 ZNF880 ZNF169 FOXP4 ZNF782 ZNF404 DNMT3L TBX3 HMGA1 ELF3 DMRT3 TBX18 APC TP63 TCF7L2 NFYA ZNF135 AIRE ZBTB7B PRDM16 KAT5 TEAD2 ZFP90 CDX1 HDGF KLF11 DMRT1 RORC JUN PLAGL2 SALL4 NFATC4 HIC2 CREB3L3 NCOA2 ATF7 ZNF790 HAND1 SETBP1 ZBTB24 ZNF69 ZNF577 ETV2 ZNF565 ZNF211 ISL1 L3MBTL1 KLF15 ZNF554 MGA HOXB13 ZNF407 ZNF746 ZNF653 KAT7 ZNF322 NR1H3 HOXA1 ZNF662 LRRFIP1 CREBBP POU3F4 SNAPC4 ESRRG MIXL1 TBP ZNF234 ZNF569 ATM DENND4A ZNF79 DAXX SOX3 ZNF680 ZBTB1 FLI1 TCF12 ZNF436 GRHL2 NFE2L1 ZNF468 ZNF136 NCOA4 STAT6 LBX1 TFEC PAX1 DLX5 TRPS1 LYL1 ZBTB39 ETV5 FOXA1 ETV3 RUVBL1 ZNF471 SMAD3 ZNF394 HES5 HOXB9 PITX3 CASZ1
Column: elife-88742-supp3.xlsx-Regulon-tf

Paper: PMC11037919 (part 2 of 2)
